Paper: PMC6779170
Source: Rummagene, which extracts columns of genes from supplementary tables. Genes are given as human symbols even where the study used another organism, and not in the table's order.

Column: v1.xml-Table_2-Unnamed_6
Genes (6): MB OCA2 PC TF TGM1 TH

Column: v1.xml-Table_3-Unnamed_6
Genes (6): BCS1L OCA2 PC TF TGM1 TH
